Paper: PMC7851078
Gene lists read by software from the paper's tables and supplementary files (Rummagene). Names were converted to human gene symbols, whatever the organism studied; row order is not kept.

Column: Table_1.xlsx-mutations_summary-gene
Caption: Click here for additional data file
Genes (362): LTF, WDR13, TMEM82, OPLAH, POU3F4, LAMA3, TERT, ZNF516, AMER3, IRX6, SACM1L, GRIP2, PTPN14, MYBPHL, ZNF165, FN3KRP, HNRNPUL1, C17orf100, NTSR2, FKBP11, SRM, PZP, PLGRKT, MAP3K5, CNGA4, LSP1, KLRF1, RGMB, UHRF1, ZNF347, HECTD2, NEB, HERC1, GPSM2, FAM110C, RBM10, ECE2, LAMA5, MON1B, HEYL, PRDM8, MED15, TBP, TEX13A, CILP, MUC16, NTMT1, MPND, FMNL2, SEBOX, PICK1, USP20, PRDM10, MRS2, CERS4, ZNF549, MSLN, SLC12A7, AMH, SLC22A14, KHSRP, CMPK2, MYBBP1A, ST8SIA1, FZD6, FAT4, PDGFRL, SLC22A16, NALF1, ZNF695, GLB1L3, ORC1, RSPH6A, HDLBP, FADS6, VSIG10L, DCAF7, SMAD4, VEGFC, SPPL2B, FZD5, RAI2, GPATCH4, KCNMA1, GPR62, ZZEF1, VBP1, WNK2, CMYA5, TAPT1, PKHD1L1, COBLL1, PIK3R6, IKBKE, WIZ, PAIP1, GOSR2, NDUFV3, TRIM24, SLC7A7, TP63, SLC5A11, GPHB5, CYFIP2, RTL1, ZNRF4, TMPRSS15, EGFL8, TPPP3, GLIS2, DDO, MEGF11, NRG2, ARID1B, MYO3A, RYR3, TNK2, TMIGD2, PITPNM1, GTF2F1, TMEM140, RUNX2, KCNA5, DMPK, PIEZO2, ORAI1, SON, SLC5A9, FBXL3, AP4M1, ADGRL3, PCLO, SEMA3D, ASPH, LZTS3, XDH, SDHAF1, PNLIPRP2, KLF12, BCL2L2-PABPN1, SPG21, PROSER3, AXIN2, RAI1, APOBEC3H, NUMA1, KCNJ5, CHI3L1, SPON1, COG3, ATXN3, DIXDC1, PHLDA1, KNL1, MBD4, HTR1A, PRSS57, TMCC1, PABPC3, USP3, SEMA5A, RPL7, GARIN3, RECQL4, ABCC2, ANK1, IAH1, SLC12A3, SLIT2, SCAF11, ITGB2, KRABD3, KCP, CEP290, MRGPRX4, OR7C2, ZNF852, SCAF1, COL25A1, UBXN8, MZB1, NOTCH4, ACSL5, PLCD3, VPS11, PRMT2IP, PTGR1, GZMM, DDX60L, GIMAP4, NTRK3, HCN3, SRRM3, KLHL34, TRAK1, L1TD1, WNK1, SRRM2, SEZ6L2, ACSM2B, DAPK2, MAPK8IP2, SARM1, COL6A2, ZNF274, SCAF4, INPP5K, CUBN, SLCO5A1, CD93, GLTPD2, SKIDA1, ZDHHC22, TELO2, CPLANE1, CUL4B, COQ8A, ZNF528, CTNND2, CD207, HSH2D, ACAD11, GIGYF2, SMAD5, POU3F3, HSP90AA1, EXOSC2, ZNF518A, DKC1, FHOD3, TMEM250, HIPK3, SEC23IP, SYNJ2, MAFA, OR6P1, ARV1, CNOT3, NR2E3, CXXC1, SMAD6, ADAMTS7, B3GNT6, KIT, LRP12, LRP2, VCF1, ZMAT1, C5AR1, UQCC4, ZNF2, ALX4, SALL1, TNFRSF13B, DNAAF3, SLC51A, ZNF354A, OR2T6, ARSD, NPRL3, FAM184B, NFKB2, NISCH, INSC, CYP4F8, GGTLC2, CHD4, HEXB, FREM2, PADI6, B4GALNT4, LIN7B, PTTG1IP, SRSF2, MOGAT3, PPIC, MAMLD1, AGRN, NOP9, PELP1, FAM120C, OPTN, NLRC3, EI24, ATRN, BCORL1, FAM120B, ADGRL4, COL26A1, PROKR1, NOTCH3, KLHL9, REC8, EFCAB6, PLEKHO2, CEP19, PKD1L2, SVEP1, LTBP4, CCDC160, LIN37, UNC93B1, ATN1, SH3RF2, OR4E2, AR, AEBP1, MPC2, ANXA2R, HEXD, PI15, FNBP4, ALG9, PARP3, XKR5, THEM4, RRAGD, PHF21B, PLEKHA2, ZNF578, ATXN1, CDC25A, NUDT17, MLH1, SEPTIN8, ADCY9, TRAPPC4, ASPDH, C1RL, NAIF1, UBXN6, POU3F2, R3HCC1L, TTC38, IQGAP2, DOP1A, HMMR, SDK1, KLK5, ATP10A, CAVIN2, RYR1, KANK1, SIGLEC1, EIF5, ZNF469, ZNF517, OR2C1, VPS13B, DIDO1, BIRC6, APLF, MAB21L4, CEACAM20, ATG9B, FOXC1, ADGRD1, MADD, AGRP, GP5, MED9, CD27
